Paper: PMC8140436
Source: Rummagene, which extracts columns of genes from supplementary tables. Genes are given as human symbols even where the study used another organism, and not in the table's order.

Column: 12935_2021_Article_1955.nxml--Description
Genes (8): CD8A CD8B IL21 IRF5 MS4A4A STAT1 STAT4 VSIG4
